Gene lists read by software from the paper's tables and supplementary files (Rummagene). Names were converted to human gene symbols, whatever the organism studied; row order is not kept.

Genes (8): CYP24A1, CYP27B1, CYP2R1, DHCR7, GC, NADSYN1, RXRA, VDR
Column: v1.xml-Table_2-Gene; v1.xml-Table_3-Gene

Genes (5): CYP24A1, CYP2R1, GC, RXRA, VDR
Column: v1.xml-Table_4-Gene

Paper: PMC5906103
